Paper: PMC9886283 (part 93 of 238)
Gene lists read by software from the paper's tables and supplementary files (Rummagene). Names were converted to human gene symbols, whatever the organism studied; row order is not kept.

Column: Table1.XLSX-target_module_dn_symbol-Unnamed_49
Caption: Click here for additional data file
Genes (2327): AACS AAGAB AAK1 AARS1 ABCC3 ABCC4 ABCC8 ABCD2 ABCD3 ABCF2 ABCF3 ABHD11 ABL1 ACADL ACADM ACAT2 ACBD3 ACKR4 ACLY ACO2 ACOT11 ACP1 ACP5 ACSBG1 ACTB ACTMAP ACTN2 ACTN3 ACTR1A ACTR6 ADAM8 ADAMTS1 ADAMTS6 ADAMTSL3 ADAP2 ADARB2 ADCY3 ADD1 ADGRA2 ADGRE5 ADGRL3 ADH5 ADI1 ADNP2 ADRB1 ADRB2 ADTRP AFDN AFG3L2 AGFG2 AGPAT5 AHCY AHCYL1 AHDC1 AHNAK2 AIFM1 AIMP2 AIP AK1 AKAP1 AKAP10 AKAP7 AKR1B1 AKR7A2 AKT3 ALAS1 ALDH1A1 ALDH1B1 ALDH1L1 ALDH3B1 ALDH7A1 ALDOA ALG3 ALG6 ALOX5AP ALOXE3 ALPK1 AMD1 AMIGO2 AMPD2 AMPH ANAPC1 ANAPC13 ANAPC15 ANAPC5 ANGEL1 ANGPT2 ANKH ANKRD12 ANKRD17 ANKRD49 ANKZF1 ANO10 ANOS1 ANP32A ANP32B ANXA5 ANXA7 AOX1 AP1G2 AP2M1 AP2S1 AP3D1 AP3M2 AP5Z1 APBB3 APOBEC3G APOL1 APOL2 APOL6 APOO ARAP1 ARFIP2 ARG2 ARHGAP1 ARHGAP11A ARHGAP6 ARHGDIG ARHGEF11 ARHGEF15 ARHGEF16 ARHGEF2 ARHGEF4 ARID1A ARID4A ARL1 ARL15 ARL2BP ARL4A ARL4C ARL6IP1 ARL6IP4 ARL6IP5 ARMC8 ARMCX2 ARMH3 ARNT2 ARPC1B ARPC5 ARPC5L ARPP19 ARSA ARSD ASAP1 ASAP3 ASB8 ASCC3 ASF1B ASMTL ASPHD1 ASS1 ATAD5 ATF1 ATF4 ATF5 ATMIN ATN1 ATOSB ATP11B ATP13A1 ATP1B1 ATP2A3 ATP2B2 ATP2B3 ATP2C1 ATP5F1E ATP5MC2 ATP5MF ATP5PD ATP6V0A1 ATP6V0B ATXN2L AUH AURKA AURKAIP1 AVPI1 AVPR1A AXL B3GNT2 B3GNT3 B4GALT3 B4GALT5 B4GAT1 BABAM2 BACH2 BAD BAG2 BAIAP2 BAMBI BAZ1B BBIP1 BBLN BBOF1 BCAP31 BCL11B BCL2L10 BCL2L11 BCL2L2 BCL3 BCL7C BCLAF1 BECN1 BEND5 BET1L BHLHE41 BICDL1 BID BIN2 BIRC3 BIRC5 BLCAP BLMH BLTP2 BLVRA BMI1 BMP1 BMP5 BNC1 BNC2 BNIP3 BNIP3L BOP1 BPGM BRCC3 BRD1 BRD9 BRINP2 BRSK2 BSN BST2 BTBD1 BTBD8 BTG1 BTG3 BUB1 BUB1B BUB3 BZW1 C11orf58 C14orf93 C1QBP C1R C1RL C1orf116 C1orf54 C2 C2CD5 C3AR1 C5orf15 C6orf47 CA10 CA9 CAAP1 CAB39 CAB39L CABP1 CACNA1H CACNG2 CAD CALCOCO1 CALML4 CALY CAMK1 CAMK1D CAMK1G CAMK2B CAMKMT CAMLG CANT1 CAP1 CAPN10 CAPN15 CAPNS1 CARS1 CARTPT CASK CASP4 CASP9 CASS4 CAST CBFA2T3 CBLN1 CBR4 CBX1 CBX3 CBX8 CBY1 CCDC134 CCDC22 CCDC28A CCDC51 CCDC57 CCDC68 CCDC88C CCDC9 CCN1 CCN5 CCNA2 CCNB1 CCNB2 CCNC CCND1 CCNE1 CCNG1 CCNG2 CCNT1 CCR4 CCR5 CCSER2 CCT3 CCT4 CCT5 CCT7 CD14 CD151 CD209 CD22 CD248 CD320 CD5 CD52 CD68 CD74 CD81 CD93 CDC20 CDC25A CDC25B CDC25C CDC40 CDC42 CDC42EP1 CDC42EP3 CDC42SE1 CDC5L CDC7 CDCA4 CDCA8 CDH13 CDH8 CDH9 CDIP1 CDK1 CDK2AP2 CDK3 CDK4 CDK6 CDK7 CDKAL1 CDKN1A CDKN1B CDKN2C CDKN2D CDKN3 CDR2 CDR2L CEBPB CELF1 CELF3 CEMIP2 CEND1 CENPA CENPF CENPM CENPN CEP15 CEP164 CEP192 CEP55 CEP76 CEP97 CETN3 CFAP410 CFAP46 CFAP69 CGREF1 CHCHD2 CHD7 CHEK2 CHERP CHMP2B CHMP3 CHMP4A CHMP5 CHMP6 CHMP7 CHORDC1 CHST11 CHSY1 CIAO2B CIAO3 CIAPIN1 CISH CIT CKAP2 CKAP4 CKAP5 CKMT2 CKS1B CLASP2 CLCA2 CLDN5 CLIC1 CLIC2 CLIC4 CLIC5 CLSTN1 CLTA CLTB CLTC CLTCL1 CMC2 CMPK1 CMTM6 CNDP2 CNGA1 CNIH3 CNKSR1 CNNM2 CNOT2 CNOT9 CNR2 COA1 COA3 COASY COG4 COG7 COIL COL13A1 COL14A1 COL15A1 COL4A1 COL6A2 COL8A2 COL9A1 COPB2 COQ3 COQ7 COQ8A CORO1A CORO1C COTL1 COX16 COX4I1 COX6B1 COX7C COX8A CPA4 CPLX2 CPNE3 CPSF4 CPSF6 CPT2 CRABP1 CRADD CREG1 CRELD1 CRELD2 CRK CRKL CRMP1 CRTC3 CRYBG2 CRYL1 CRYZ CSF2RA CSK CSNK1A1 CSNK1E CSNK2A2 CSRNP2 CSRP1 CSTB CSTPP1 CTBP1 CTC1 CTCF CTDSP2 CTNND1 CTPS1 CTPS2 CTSH CUL2 CUL7 CUTA CXADR CXCR4 CYB5R1 CYBA CYBC1 CYCS CYP1B1 CYP2D6 CYP3A4 CYP4F12 CYTH1 CZIB DAAM2 DAB2 DAG1 DAGLA DAP3 DAPK1 DARS1 DAZAP1 DAZAP2 DBF4 DBI DBN1 DCAF1 DCAF4 DCK DCLRE1A DCTD DCUN1D2 DCX DDB2 DDR2 DDX11 DDX19A DDX24 DDX3X DDX46 DDX50 DDX52 DEK DELE1 DENND1B DENR DEPDC5 DERA DET1 DFFA DGAT1 DGKG DGKZ DHCR24 DHDDS DHX15 DHX16 DIP2A DIPK1A DIXDC1 DLD DLG1 DLGAP4 DLGAP5 DLL3 DMAC2 DMAC2L DMPK DNAH6 DNAJA3 DNAJC12 DNAJC16 DNAJC28 DNAJC4 DNAJC8 DNAJC9 DNASE2 DNM1L DNMT3A DOK3 DOLK DPAGT1 DPH2 DPYSL2 DRAP1 DRC11 DRG1 DSG2 DTNB DTX3 DUS1L DUS2 DUSP1 DUSP12 DUSP6 DYNC1I1 DYNLL1 E4F1 EBF2 EBNA1BP2 EBP ECH1 ECHS1 ECSIT EDEM1 EDF1 EED EEF1D EFCAB14 EFNA1 EFNA5 EFR3B EIF2B1 EIF2B3 EIF2S2 EIF3F EIF3G EIF3H EIF3K EIF4A3 EIF4B EIF4EBP1 EIF5 EIF5B ELAC2 ELAVL1 ELF1 ELK3 ELMO3 ELOB EMC8 EMP3 ENOPH1 ENPEP ENTPD1 ENTPD3 ENTREP1 ENTREP2 ENTREP3 EPB41L3 EPB41L5 EPHA2 EPHB3 EPOR EPS8 ERAL1 ERBB2 ERBB4 ERC1 ERCC8 ERG28 ERGIC2 ERI2 ERICH1 ERLIN2 ERMAP ERN1 ERO1B ESPL1 ETF1 ETFB EVL EXO1 EXOC2 EXOC3 EXOSC7 EXOSC8 EXOSC9 EXT1 EYA2 EYA3 EZH1 EZH2 FA2H FABP5 FABP7 FADS1 FAH FAM124B FAM216A FAM234B FAM50A FANCC FANCE FANCI FASTKD2 FASTKD3 FAT2 FBL FBXO21 FBXO41 FBXO5 FBXO7 FBXW11 FCGBP FCGR2A FCGR2B FCMR FDFT1 FEN1 FERMT1 FGD2 FGF14 FGF5 FH FHL2 FHL5 FIBP FKBP14 FKBP1B FKBP3 FKBP4 FKRP FKTN FLRT1 FMNL1 FOLR3 FOXC1 FOXC2 FOXD2 FOXI1 FOXJ3 FOXM1 FOXO1 FOXO3 FOXO4 FPR3 FRG1 FRMD4B FRMPD4 FRYL FTSJ1 FUS FUT1 FZD9 G6PC3 GAB1 GABARAPL2 GABPB1 GABRA5 GABRB1 GABRG3 GABRP GAD2 GADD45A GAGE1 GAL3ST4 GALE GALNT12 GAS6 GATD3 GBP2 GCAT GCK GCLM GDAP1L1 GDF15 GDI2 GEMIN4 GFER GFPT1 GFUS GGNBP2 GGT5 GIMAP5 GINS2 GINS4 GJA1 GLB1 GLB1L GLI2 GLOD4 GLRX3 GLS2 GLYR1 GM2A GMFB GMFG GMPPA GMPS GNA13 GNAI3 GNAS GNB5 GNG12 GNPDA1 GOLGA3 GOLPH3 GOLT1B GON4L GOSR1 GOT2 GPATCH3 GPD1L GPHN GPLD1 GPN3 GPNMB GPR162 GPR3 GPR39 GPR63 GPRASP1 GPS1 GPSM2 GPX4 GRAP2 GRB14 GRB2 GRB7 GREM1 GRHL2 GRIA4 GRIK4 GRK3 GRM3 GRN GRSF1 GSDMB GSK3B GSS GTF2F2 GTF2H1 GTF2H5 GTF3C3 GTPBP2 GTPBP4 GTPBP8 GULP1 GYS1 GYS2 H2AZ1 H2BC21 HADH HADHA HAPLN2 HARS1 HARS2 HAT1 HAUS3 HAUS4 HAUS6 HDAC1 HDAC2 HDAC5 HDAC7 HDGF HDGFL3 HEBP2 HECTD3 HEPH HES2 HGD HIC2 HIF3A HIGD2A HJURP HK1 HLA-DQB2 HLX HMG20B HMGB1 HMGB2 HMGCS1 HMGN1 HMMR HMOX1 HNRNPA3 HNRNPAB HNRNPD HNRNPH1 HNRNPK HOXD10 HPF1 HPN HPRT1 HPSE2 HS6ST1 HSD11B2 HSD17B11 HSD17B6 HSF1 HSF4 HSP90AA1 HSP90B1 HSPA14 HSPA6 HSPA8 HSPB3 HSPBP1 HSPD1 HTATSF1 HTR2A HTT IARS2 IBTK ICAM5 ICMT IDH1 IDI1 IDUA IER5 IFIH1 IFIT2 IFITM2 IFNAR1 IFRD2 IFT57 IGF2BP2 IGFBP6 IGSF1 IGSF9B IK IKZF3 IL10RA IL13RA2 IL1A IL1RAPL1 IL32 IL33R IL36G IL36R IL6R IL6ST IMMT IMP3 IMPACT IMPDH2 INAVA INCENP ING4 INHBB INO80B INPP5K INPPL1 INTS6 IP6K1 IPO5 IPO7 IPO9 IQCE IQSEC1 IQSEC2 IQSEC3 IRAG2 IRAK3 IRF6 IST1 ITCH ITGA1 ITGB1BP1 ITGB3BP ITGB4 ITGB5 ITGB8 ITM2B ITPR3 ITSN1 ITSN2 IVD IZUMO4 JADE1 JMJD1C JMJD6 JPT1 KALRN KANK3 KANSL1L KAT6A KAT7 KATNBL1 KAZALD1 KCNA1 KCNB1 KCNC4 KCND2 KCNJ9 KCNK10 KCNK5 KCNMB3 KCNMB4 KCNQ1 KCTD15 KCTD2 KCTD3 KDELR1 KDELR2 KDM2A KDM3A KDM4C KDM5C KDM7A KDR KEAP1 KHDRBS1 KHDRBS2 KIF11 KIF15 KIF17 KIF18A KIF1A KIF20A KIF23 KIF2C KIF3C KIF4A KIFBP KIT KLF3 KLF7 KLF8 KLHDC10 KLHL24 KLRD1 KLRG1 KMT5A KPNA5 KREMEN2 KRT10 KRT14 KRT18 KRT31 KRT32 KRT75 KTN1 LAMB2 LAMB4 LAP3 LAPTM4B LARP4B LARS1 LASP1 LAX1 LBP LBR LCMT2 LDB3 LDHA LGALS3 LGALS4 LGALSL LGMN LGR4 LHFPL2 LIAS LIG1 LILRA4 LIMD2 LIMS1 LIN7C LIPA LLGL1 LMBR1L LMNA LNPEP LPAR1 LPAR6 LPGAT1 LRFN3 LRIF1 LRIG1 LRIG2 LRP3 LRP4 LRPAP1 LRPPRC LRRC17 LRRC59 LSM14A LSM2 LSM4 LSM5 LSM6 LSM7 LTA4H LTBP3 LTBP4 LTBR LYPD3 LYPLA1 LYRM4 LYZ LZTR1 MAB21L4 MACIR MAD2L1 MAD2L1BP MAEA MAGI2 MAGOHB MAK MAK16 MALL MALT1 MAN2A1 MAN2A2 MAOA MAP2K2 MAP2K3 MAP3K3 MAP3K4 MAP6D1 MAPK1 MAPK14 MAPK3 MAPK8 MAPK8IP2 MAPRE2 MAPRE3 MAST1 MAT2A MAT2B MBOAT7 MBP MBTD1 MBTPS1 MCM10 MCM2 MCM3 MCM7 MCM9 MCUR1 MDC1 MDH1 MED22 MED9 MEGF6 MELK MEST METAP1 METTL1 METTL16 METTL3 METTL4 MGAT2 MGRN1 MGST2 MICA MICAL2 MICAL3 MICALL2 MID2 MIEF1 MIF MILR1 MINK1 MKI67 MKNK1 MLEC MLH3 MLLT11 MMADHC MMP17 MMP27 MN1 MNAT1 MOB3B MOCS1 MOGS MORC2 MORF4L2 MOSPD3 MPDZ MPG MPHOSPH9 MPP1 MPP2 MPPED1 MPRIP MPZL1 MPZL2 MRFAP1L1 MROH7 MRPL12 MRPL13 MRPL15 MRPL17 MRPL18 MRPL23 MRPL3 MRPL42 MRPS11 MRPS16 MRPS18A MRPS2 MRPS27 MRPS28 MRPS33 MRPS35 MRPS7 MSH6 MSMO1 MSN MSR1 MSRB2 MTA1 MTERF3 MTF1 MTFR1 MTHFD2 MTIF2 MTMR11 MTMR12 MTMR14 MTMR2 MTSS2 MUTYH MYBL2 MYBPC3 MYBPH MYCBP MYCL MYCT1 MYF5 MYL12B MYL4 MYO15B MYO1D MYO9B N4BP1 N4BP3 NAAA NACAD NAGA NAGK NAGPA NALF1 NANS NAP1L1 NCAPG NCAPG2 NCF2 NCK2 NCLN NCOA6 NCR3 NDC80 NDEL1 NDFIP1 NDUFA3 NDUFA9 NDUFB11 NDUFB7 NDUFC1 NDUFS8 NEB NECAP1 NEDD4L NEIL3 NEK1 NEK7 NEK9 NELFB NELL2 NENF NFIX NFKBIA NFKBIB NFYA NFYB NFYC NHERF2 NHLH1 NHP2 NIBAN1 NIPA2 NIPSNAP1 NIPSNAP2 NIPSNAP3B NKRF NKX3-1 NMB NME3 NMT1 NNMT NNT NOC3L NOC4L NOL11 NOLC1 NONO NOP14 NOP56 NOTCH1 NOX4 NPC2 NPDC1 NPEPL1 NPIPB3 NPM3 NPRL3 NPY NR2F6 NR3C2 NR6A1 NRIP1 NRIP3 NRSN2 NRXN3 NSDHL NSMAF NT5DC2 NT5M NUBP1 NUCKS1 NUDCD3 NUDT1 NUDT11 NUDT6 NUFIP1 NUP37 NUP54 NUP62 NUP85 NUP88 NUSAP1 NVL NXT1 NXT2 ODF2 OGDH OGFOD3 OGG1 OLA1 OLFML3 OMD OMG OPTN OR12D2 OR12D3 ORAI2 ORC1 ORC2 ORC3 OSBPL10 OSBPL3 OVOL1 OXA1L OXSM OXSR1 P2RX1 P2RX4 P2RX7 P4HA2 P4HB PA2G4 PABPC1 PABPC4 PACC1 PAFAH1B1 PAFAH1B3 PAICS PAK5 PALMD PANK2 PAPSS2 PARL PARP1 PARP4 PARP6 PARP8 PARPBP PAXIP1 PBK PCBD1 PCBP3 PCBP4 PCCB PCDH12 PCDHGC3 PCGF2 PCLAF PCLO PCM1 PCNA PCNP PCNX1 PCP4 PCYOX1L PDE6B PDE6D PDGFA PDGFRA PDHB PDHX PDK1 PDLIM2 PDPN PDS5A PDSS1 PDZD7 PEA15 PEBP1 PELI1 PEMT PER2 PERP PEX26 PEX5L PEX6 PFKFB3 PFKP PFN1 PGAM1 PGD PGGHG PGM1 PGM5 PGRMC1 PHB1 PHC3 PHF2 PHF21A PHF24 PHF3 PHGDH PHKB PHLDA2 PHYHIP PI4K2A PIAS4 PIGA PIGL PIGZ PIK3IP1 PIK3R4 PILRA PIN1 PIP5K1C PIPOX PITPNB PKM PKP3 PLA2G15 PLA2G4A PLA2G7 PLA2R1 PLEKHB1 PLEKHF1 PLEKHG6 PLEKHH3 PLEKHM1 PLEKHO1 PLK1 PLOD2 PLVAP PLXNA3 PMM2 PMP2 PMVK PNISR PNMA1 PNMT PNO1 PNOC PNP POLA1 POLA2 POLD2 POLD4 POLDIP2 POLE3 POLQ POLR1D POLR1E POLR2C POLR2D POLR2F POLR2G POLR2I POLR2K POP4 POPDC2 PORCN PPA1 PPA2 PPARA PPARD PPFIA2 PPFIA4 PPIA PPIH PPM1A PPM1F PPP1CA PPP1CB PPP1CC PPP1R13B PPP1R37 PPP2R2A PPP2R2B PPP2R3B PPP2R3C PPP2R5A PPP2R5E PPP4R2 PPP6R3 PPRC1 PRAF2 PRC1 PRCP PRDM5 PRDX2 PRDX3 PRDX4 PRDX6 PREP PRIM2 PRKACA PRKAG1 PRKAG2 PRKCB PRKG1 PRMT1 PRMT7 PRODH2 PROM1 PROS1 PRPF4 PRPS2 PRR14 PRR7 PRRC2A PRRC2B PRRG2 PRRX1 PRSS23 PRSS53 PRSS8 PRUNE2 PSAT1 PSIP1 PSKH1 PSMA1 PSMA3 PSMA4 PSMA7 PSMB10 PSMB5 PSMB6 PSMB7 PSMC4 PSMC6 PSMD10 PSMD13 PSMD2 PSMD3 PSMD4 PSMD9 PSME1 PSME2 PSME3 PSME4 PSMG1 PTBP1 PTBP2 PTBP3 PTCD3 PTDSS1 PTGES2 PTK2 PTK2B PTMA PTOV1 PTP4A1 PTP4A2 PTP4A3 PTPN12 PTPN13 PTPN2 PTPN7 PTPRB PTPRF PTPRK PTPRM PTRH2 PTTG1 PUDP PUF60 PUM3 PUS7 PXMP2 PYCR1 PYGL PYROXD1 QTRT1 R3HCC1 R3HCC1L RAB11B RAB11FIP5 RAB15 RAB26 RAB36 RAB3A RAB3D RAB9A RABEP2 RACGAP1 RAD17 RAD51AP1 RAD9A RAE1 RAF1 RALA RALGAPA1 RANBP1 RAP2B RAP2C RASA1 RASSF7 RASSF8 RBFA RBFOX2 RBM15 RBM15B RBM23 RBM28 RBM34 RBM47 RC3H2 RCAN1 RCBTB2 RCC1L RCHY1 RCN1 RCOR1 RDH11 RDX RECK REEP5 RELB RENBP RER1 RETREG3 REV1 RFC2 RFC4 RFC5 RFNG RFPL2 RFTN1 RFX3 RFX5 RGCC RGN RGS14 RHBDF1 RHCE RHEB RIBC2 RIC8B RIGI RIMS1 RIMS2 RIMS3 RING1 RIPK1 RIT2 RLF RLIG1 RMDN3 RMND5A RNASEH1 RNASEH2A RND3 RNF11 RNF122 RNF125 RNF14 RNF216 RNF6 RNH1 RNMT RNPEPL1 ROBO1 ROGDI ROM1 ROR2 RPA1 RPA2 RPH3A RPL10 RPL11 RPL12 RPL14 RPL15 RPL17 RPL18 RPL19 RPL22 RPL23A RPL27 RPL28 RPL30 RPL32 RPL35 RPL35A RPL36 RPL36AL RPL37A RPL38 RPL39L RPL6 RPLP0 RPLP1 RPP30 RPRD1A RPRM RPS12 RPS14 RPS15A RPS16 RPS19 RPS2 RPS20 RPS25 RPS27 RPS27A RPS29 RPS3A RPS4Y1 RPS6KA1 RPS6KA4 RPS6KA5 RPS6KA6 RPS7 RPS8 RRAGA RRAGC RRP15 RRP1B RRS1 RSAD1 RSF1 RTF1 RTL8A RTN2 RTN3 RTP4 RUBCNL RUSC2 RUSF1 RUVBL1 RUVBL2 RWDD2B RWDD3 RXRG RXYLT1 S100A11 S100A13 S100A3 S100A6 S100PBP SAC3D1 SACM1L SALL2 SAMSN1 SART1 SCAF8 SCAMP3 SCAND1 SCARB1 SCARB2 SCARF1 SCCPDH SCD SCG2 SCGB1D2 SCLY SCML1 SCN3B SCN8A SCNM1 SCP2 SCRIB SDC1 SDHA SDHB SDR39U1 SDS SEC13 SEC23A SEC23IP SEC24B SEC24D SEC61A1 SEC61G SEC63 SEH1L SEL1L3 SEMA3A SEMA3B SEMA4D SEMA6D SEPHS1 SERBP1 SERINC3 SERPINB6 SET SETD3 SEZ6L SF3A3 SF3B3 SF3B4 SF3B5 SFMBT1 SFPQ SGF29 SGSM3 SH2B3 SH2D1A SH2D2A SH2D3A SH3BP2 SH3GLB1 SH3PXD2A SHB SHCBP1 SHISAL1 SHLD2 SHOC2 SHQ1 SHTN1 SIPA1 SIRT2 SIRT4 SIT1 SIVA1 SIX2 SKIC2 SKIC3 SKP1 SLC11A2 SLC12A2 SLC13A3 SLC14A2 SLC15A3 SLC19A1 SLC19A2 SLC1A6 SLC20A1 SLC22A17 SLC24A1 SLC25A1 SLC25A11 SLC25A14 SLC25A15 SLC25A17 SLC27A5 SLC27A6 SLC28A3 SLC29A2 SLC29A3 SLC2A10 SLC2A3 SLC2A5 SLC30A1 SLC34A2 SLC35A1 SLC35B1 SLC38A1 SLC43A3 SLC49A3 SLC4A2 SLC4A3 SLC6A16 SLC6A9 SLC7A1 SLC7A10 SLC7A7 SLC9A1 SLC9A2 SLC9A6 SLC9A8 SLCO3A1 SLFN12 SLIRP SMAD2 SMAD9 SMAGP SMARCA4 SMARCC1 SMARCD1 SMARCD2 SMC2 SMC3 SMC4 SMC5 SMNDC1 SMS SMU1 SNAI2 SNAP29 SNAPC1 SNAPC5 SNCB SNF8 SNRNP200 SNRNP25 SNRNP40 SNRNP70 SNRPA SNRPD1 SNRPD3 SNRPE SNRPF SNTB2 SNW1 SNX10 SNX13 SNX6 SNX7 SOD2 SORD SOS1 SOS2 SOX13 SOX18 SP1 SP3 SP4 SPA17 SPACA9 SPAG7 SPATA20 SPCS1 SPCS3 SPDL1 SPG11 SPG7 SPIDR SPIN1 SPN SPON1 SPON2 SPR SPRED2 SPTBN1 SPTBN4 SPTLC2 SPTSSA SQLE SQSTM1 SRGAP2 SRP72 SRPRB SRPX2 SRRD SRRM1 SRRT SRSF3 SRSF5 SRSF7 SS18L1 SSBP1 SSNA1 SSR1 SSR2 SSR4 ST14 ST3GAL2 ST8SIA3 STAM2 STAMBP STARD5 STEAP1B STEEP1 STK38 STMN1 STOML2 STRN3 STS STUB1 STX17 STX4 STXBP6 STYK1 SUCLG2 SUCO SUGP1 SUPT20H SUPV3L1 SUV39H1 SUZ12 SYDE1 SYF2 SYNCRIP SYNPO SYPL1 SZT2 TACC1 TACC3 TAF1B TAF2 TAF4B TAGLN2 TAL1 TALDO1 TARDBP TARS1 TAS2R16 TATDN2 TBC1D4 TBC1D8B TBCB TBKBP1 TBL2 TBP TBX6 TCEA2 TCEAL2 TCERG1 TCF25 TCF7L2 TCIM TCN2 TDG TDP1 TECPR2 TEF TEFM TENM3 TENT4A TEP1 TERF2IP TFAM TFB1M TFB2M TFCP2L1 TFDP1 TFE3 TFRC TGDS TGFB3 TGFBI TGIF2 THBD THOC6 TIMM13 TIMM17B TIMM50 TIMM9 TIPIN TJAP1 TJP3 TKT TLCD3A TLE1 TLE2 TLE3 TLK2 TLR8 TM4SF1 TM4SF5 TM6SF1 TMBIM1 TMC6 TMCC1 TMCO1 TMCO6 TMED10 TMEFF1 TMEM106B TMEM109 TMEM11 TMEM115 TMEM147 TMEM14A TMEM158 TMEM164 TMEM168 TMEM184B TMEM187 TMEM255A TMEM268 TMEM35A TMEM38B TMEM39B TMEM43 TMEM50A TMEM53 TMEM59L TMEM8B TMEM97 TMLHE TMPRSS2 TMT1A TMUB2 TNFAIP1 TNFAIP6 TNFRSF10B TNFRSF12A TNFRSF1A TNIP1 TNNC1 TNNI2 TNS4 TOB1 TOMM20 TOMM34 TOMM70 TOP2A TOP3A TOP3B TOPBP1 TOR1A TP53 TP53BP2 TP53I11 TP63 TPCN1 TPI1 TPM1 TPPP TPSB2 TPX2 TRA2B TRABD TRAF4 TRAK2 TRAM1 TRAM2 TRAP1 TRAPPC3 TRAPPC4 TRAPPC6A TRAT1 TRHDE TRIAP1 TRIB3 TRIM15 TRIM2 TRIM28 TRIM36 TRIM44 TRIM45 TRIM46 TRIM62 TRIO TRIP13 TRMT11 TRMT112 TRMT1L TRO TROAP TRPC6 TSC22D3 TSEN2 TSEN34 TSGA10 TSKS TSKU TSNAX TSPAN13 TSPAN4 TSPAN6 TSPO TSR3 TTC13 TTC28 TTLL1 TTLL5 TUBA1A TUBA4A TUBB TUBB2B TUBB3 TUBB4B TUBG1 TUBGCP4 TWF1 TWF2 TXLNA TXNDC15 TXNDC9 TXNRD1 TYMS U2SURP UAP1 UBA2 UBA3 UBA7 UBAP1 UBE2A UBE2B UBE2C UBE2L6 UBE2S UBE2W UBE3B UBE3C UBIAD1 UBL3 UBP1 UBR2 UBXN6 UCK2 UFC1 UFD1 UFM1 UIMC1 ULK1 UNC13A UNC13B UNC5B UNC5C UNG UPF2 UPK1A UQCC1 UQCRC1 UQCRFS1 URI1 URM1 USP1 USP2 USP22 USP32 USP33 USP34 USP49 USP6NL USP7 USP9X UTP3 VAMP1 VAPB VAT1 VAV1 VAV2 VBP1 VCL VCP VDAC1 VDAC2 VEZF1 VILL VIM VIP VNN2 VOPP1 VPS28 VPS33B VPS4A VPS54 VRK1 VRK2 WAC WASHC5 WASL WBP1L WDR1 WDR19 WDR41 WDR6 WDR7 WDR76 WDR82 WDR91 WDTC1 WHRN WIPI1 WRAP73 WT1 WWTR1 XPNPEP1 XPNPEP2 XPNPEP3 XPO1 XPO6 XPOT XRCC5 YARS2 YBX3 YME1L1 YOD1 ZBED1 ZBP1 ZBTB5 ZBTB7B ZC3H4 ZDHHC17 ZDHHC18 ZDHHC6 ZEB1 ZER1 ZFAND5 ZFHX2 ZFP2 ZFP36 ZFP36L1 ZFP64 ZFYVE21 ZFYVE9 ZKSCAN1 ZKSCAN7 ZMAT5 ZMYND11 ZNF112 ZNF117 ZNF154 ZNF174 ZNF185 ZNF189 ZNF22 ZNF232 ZNF248 ZNF268 ZNF273 ZNF302 ZNF32 ZNF334 ZNF385D ZNF395 ZNF415 ZNF423 ZNF428 ZNF44 ZNF440 ZNF451 ZNF500 ZNF506 ZNF510 ZNF550 ZNF580 ZNF593 ZNF609 ZNF671 ZNF672 ZNF675 ZNF75D ZNF768 ZNF79 ZNF804A ZNF821 ZNF83 ZNHIT1 ZNHIT3 ZNHIT6 ZPR1 ZSCAN18 ZSCAN9 ZW10 ZWINT
